Paper: PMC8938195
Gene lists read by software from the paper's tables and supplementary files (Rummagene). Names were converted to human gene symbols, whatever the organism studied; row order is not kept.

Column: mmc1.docx-4-
Caption: Multimedia component 1
Genes (16): CIAPIN1, LYRM4, ISCA2, HSCB, ISCU, GLRX3, MMS19, NFU1, AQP9, NUBP1, GLRX5, CIAO3, CIAO1, IBA57, NFS1, SLC12A2
